Paper: PMC4116638
Source: Rummagene, which extracts columns of genes from supplementary tables. Genes are given as human symbols even where the study used another organism, and not in the table's order.

Column: v1.xml-Table_1-Gene
Genes (26): BACH2, CCR5, CD69, CLEC16A, CTLA4, CTRB1, ERBB3, GAB3, GLIS3, GSDMA, HORMAD2, IFIH1, IL10, IL18RAP, IL27, IL2RA, INS, PRKD2, PTPN2, PTPN22, RNLS, SH2B3, SIRPG, SLC30A8, TAGAP, UBASH3A
